Paper: PMC7025138 (part 4 of 13)
Gene lists read by software from the paper's tables and supplementary files (Rummagene). Names were converted to human gene symbols, whatever the organism studied; row order is not kept.

Column: mmc2.xlsx-Table_S6-Unnamed_85
Genes (108): ARNT2, ASPRV1, ATXN1, C1QBP, CCDC82, CCL3, CDX4, CENPB, CFDP1, CHST7, CLDN9, CLTC, CMTM8, CPSF1, DERL1, DMXL1, DNAJB4, DRC9, EMC9, EPHA5, FAM174A, FAM229B, FAT2, FCHO2, FKBP15, FLYWCH2, GAL, GALR3, GLYR1, GNAT2, GNGT2, GNL3, GOLGA1, GPR108, GPSM3, HERC3, HLA-DMA, HMBOX1, HNRNPA3, HOXC11, HPCAL4, HSD3B1, HTT, IFNAR2, IGFBP5, IGSF9B, IL27RA, IPO4, ITPKB, JAG2, KHDC3L, KIF21A, LIMS2, LTK, MCF2L, MED10, MGST3, MICAL2, MRGPRE, MRPL10, MTMR6, MUS81, NAA15, NAPB, NYNRIN, OAZ2, OBI1, ODAD1, OSBPL10, PCDH17, PDCD11, PEDS1, PF4V1, PIGK, PIM2, PLEC, PRPF19, QTMAN, RACK1, RBM19, S100P, SLC31A2, SLC35G5, SLC8A3, SNAI3, STK32B, TAS2R40, TBC1D14, TLCD4, TNFRSF13B, TP53I11, TRAK2, TTC21A, TXN, UBB, UGT8, UQCR11, VIT, WDR24, WDR35, WHAMM, WNT9B, ZNF143, ZNF34, ZNF440, ZNF544, ZNF565, ZNF671

Column: mmc2.xlsx-Table_S6-Unnamed_86
Genes (104): AARD, ADAMTSL1, ADAT3, ADHFE1, AHSA1, ALCAM, ANGPTL2, ARVCF, C1RL, CANT1, CARS1, CBY1, CD68, CD84, CNFN, CTNNBL1, CYP26C1, DAXX, DCAF15, DERL1, DHX32, DTHD1, EFHB, EIF3H, ENKUR, EPM2A, FBXO25, GABRP, GATAD2B, GNPTG, HDAC6, HIPK1, IMPDH2, JAGN1, KCTD17, KPNA4, LARGE1, LSM14B, MACROH2A2, MARVELD3, METTL13, MGAT4A, MINDY2, MKNK1, MPDU1, MRPL55, MSL3, MYEOV, MYL12B, NAAA, NDST1, NODAL, NTNG2, NUAK2, OLAH, OR2W3, OSBPL9, PCDHA8, PEX13, PFAS, PHYHIPL, PLEKHG2, PMPCB, PPP2R2D, PRICKLE1, QRICH2, RELB, RGS10, RHOC, RNF19B, RRP1B, RRS1, RTL9, RYK, S100A11, SEL1L3, SEMA4A, SIRT1, SLAMF8, SLC1A4, SLC71A2, SMYD3, SPEN, STARD4, SYNPO, TAF2, TAMALIN, THOP1, TM4SF4, TMED9, TMEM74, TPD52L2, TRPC3, TSPAN7, TUBA3D, TUSC2, UBALD2, UCKL1, USP42, XIAP, ZKSCAN7, ZNF106, ZNF658, ZNF737

Column: mmc2.xlsx-Table_S6-Unnamed_87
Genes (108): ACIN1, ACOX2, ACTR8, ADAMTS18, ADAP1, ADCY9, AGPAT1, AGRP, ALDH5A1, ANKFN1, ARFIP2, ARHGEF9, ARRDC2, ATG9B, BAHD1, C1QTNF1, CA10, CCDC137, CCT6B, CDC37L1, CDK7, CENPN, CRIP3, CRISP3, CRYL1, CYP4F3, DDHD1, DDX11, DDX18, DHRS7B, DLL4, DMRTC2, DUSP11, DUSP9, EDA2R, EFCC1, EMD, ETV6, FAM185A, FICD, FOXO1, GALNT15, GRIP1, H1-6, H2AC17, HPCAL4, HSDL1, INCENP, INTU, IRF2BP1, KCNN1, KLHL4, KPNA4, LHFPL2, LONP2, LRRN3, LZIC, MB, MEGF8, MMP25, MUC12, NDUFV2, NINL, OR2AK2, OXCT1, PCYOX1L, PDE12, PDLIM5, PI3, PLCB2, PNOC, PPIA, PROP1, PSTPIP1, R3HDML, RC3H2, RFK, RGS12, RIOK3, RPL23, RUBCN, SAFB, SARS2, SCIMP, SERPINH1, SERTM1, SF3A2, SFRP2, SLC20A1, SLC39A1, SLC5A3, SNAP23, SPRY1, STAG3, STK32C, TARBP2, TMEM231, TRAPPC6B, TRIM34, TTI2, TYW5, UBA7, VPS4A, YTHDC1, ZBTB45, ZNF142, ZRANB1, ZSCAN25

Column: mmc2.xlsx-Table_S6-Unnamed_88
Genes (106): ACAD9, ACOT7, ADCK5, ADRA2A, ANKRD37, ANXA11, APEX1, APOM, ATP6AP2, ATP8A1, BIN2, BTRC, CALHM2, CDH20, CELSR2, CKAP4, CLMP, CMTM6, CNTNAP3, COMMD9, DAPK2, DLGAP2, DOCK5, DOP1A, DTD2, EDA, ELL2, FAM13C, FANCD2, FBXO3, FILIP1, FIS1, GALNT15, GGA2, GHSR, GIMAP2, GINM1, GPER1, GTPBP2, H1-5, H2AC12, HSBP1L1, HSF4, HSPA1B, IFFO1, IFT25, IHO1, IPO7, KIF21A, KNL1, LILRA5, LYSMD1, MACROD2, MLST8, MSC, NAGK, NAP1L3, NDE1, NDUFB10, NECAB3, NFIC, OR2M2, P2RY8, PAQR4, PGBD5, PIK3C3, PIWIL2, POLA2, PPP1R10, PPP1R3G, PPP3R2, PSMD7, PXK, RAB6B, RFX1, RGS19, RHAG, RNF130, RNF20, RPL10, RPRD1B, RRP8, RUVBL2, SGSM2, SLC12A6, SLC12A9, SLC35G2, SLC38A12, SOBP, SPATA31D1, SPCS3, STXBP5L, TAMALIN, TBC1D19, TBC1D22B, TCF23, TLL2, TP53TG5, TRAF1, TRMT61A, UTP14C, WEE2, WNT16, ZCCHC17, ZNF543, ZNF584

Column: mmc2.xlsx-Table_S6-Unnamed_89
Genes (104): ABCB1, ACTR6, AKR1A1, ALKBH2, AMDHD2, ANO3, ANXA2, ARRDC4, ATP8A1, ATP8B1, BLTP3B, BPIFA1, CARM1, CCDC73, CENPL, CILK1, CLCF1, CLDND1, COL24A1, COPE, COPG2, COX15, CPA6, CYB561A3, CYP46A1, CYP4F2, DDAH2, DENND10, DRD2, DSG4, EPHB4, FOXP1, GEMIN2, GNB1L, GPR107, GTF2F1, HAPLN3, HDHD5, IL17B, INSC, ITGA2, JRK, KCNIP2, KCNJ12, KRTAP3-3, LAMC1, LILRB2, LITAF, LRRC25, LRRN3, MCMBP, MRPL27, MRPL4, MVK, NADK, NAGS, NDRG2, NGF, NOP14, NSRP1, OC90, ODAD4, ODC1, OR10A6, OS9, PCYT2, PDLIM1, PGPEP1L, PLAC1, PLCE1, PNMA1, PON2, PPM1K, PTP4A2, PYCR3, RAB3D, RNPC3, RPRD2, SET, SHROOM1, SLC2A8, SLC31A1, SNX20, SPAST, STX12, SUMO1, TAAR2, TENT4A, THUMPD1, TIGD5, TMED1, TRMT112, TRPV1, TTI1, TUBG2, TYROBP, USP5, VAV2, ZFR, ZG16B, ZMAT4, ZNF23, ZNF497, ZNF726

Column: mmc2.xlsx-Table_S6-Unnamed_90
Genes (105): ARHGAP17, ARMC3, ATF7IP2, BRF2, CCDC106, CCL15, CCNL1, CCNQ, CD1E, CDNF, CLTCL1, CST2, CTSD, CXCR6, DFFB, DGKZ, FERMT1, FOXN3, FOXP4, G2E3, GABARAPL1, GABRR2, GASK1B, GCC2, GCHFR, GCN1, GPR18, GREB1, GYS2, HAND2, HERC1, HNRNPAB, HORMAD1, HSBP1L1, ING5, KANK3, KBTBD8, KCNN4, KDM2A, KIAA1671, KRI1, KRTAP22-2, LAMA1, LELP1, LILRA1, LIMS1, LMBRD2, LRFN1, MAP3K1, MICAL2, MICU2, MLEC, MRPL44, MXRA5, NCDN, NLRP12, NOS1AP, NR2F6, NUCKS1, OGG1, OR6C74, PCDHA7, PLA2G2D, PPFIBP2, PPM1D, PRDM4, PRIM2, PRND, PRXL2C, PSMD3, RAF1, RCN3, RNLS, RP1L1, SAAL1, SKP1, SLC44A4, SLC4A7, SNRNP35, SNRPB, SPR, SPTA1, SRR, SRY, STIMATE, SYN1, SYT17, THBD, THOC1, THRSP, TMEM108, TMEM86B, TNFSF18, TPCN1, TRIB1, VDR, WASF1, WDR88, ZBTB39, ZFR, ZNF148, ZNF266, ZNF343, ZNF496, ZNF577

Column: mmc2.xlsx-Table_S6-Unnamed_91
Genes (101): AIDA, ANKRD55, ANTKMT, ATE1, AVPR1A, BIVM, BLTP2, CASKIN1, CCRL2, CDH11, CIB4, CKMT2, COPA, CPD, CPNE3, CTC1, DEPDC7, DNMBP, DNMT3A, EFL1, EVC2, FAN1, FBRS, FBXO10, GARIN3, GDF2, GET4, GFER, GIGYF1, GLA, GSTO2, HDAC5, HDAC6, HEATR6, HNRNPUL1, IL27RA, IRF2BP2, KAT7, KIAA0825, KIF13A, KRCC1, KRT1, KRTAP1-5, KRTAP5-5, LEFTY1, LTBP4, MANF, MFAP2, MICU2, MMP8, MRFAP1, MTHFSD, MYO7B, NABP2, NAMPT, NDRG2, NDUFAF5, NDUFAF7, NKX1-2, NPC1, NSMF, NTHL1, NUP58, OR4K2, OXA1L, P2RY6, PIAS4, POLR3H, PPIP5K1, PPP2R2C, PREPL, PRLH, PRSS50, PTK2B, PTPA, RAB40A, RAI1, RB1CC1, RCOR3, RFESD, RGS10, RLN1, RPS6KA5, SEC61A1, SERTAD3, SHPK, SLC10A6, SNPH, SOD3, SYNE3, TENT5A, TFIP11, TMEM216, TMEM38A, TMT1B, TNNT1, USP30, UTRN, ZNF572, ZNF583, ZSWIM5

Column: mmc2.xlsx-Table_S6-Unnamed_92
Genes (102): ACAP1, ADIPOR2, ALOX5, AMOT, ANGPTL3, ARID5A, ASAH2, ASH2L, ATP6V0E1, ATXN2L, BABAM1, BACE1, BAIAP2, BFAR, BIRC2, BIRC6, CAMTA2, CCDC88C, CCL28, CD247, CD9, CD99, CDC42EP5, CDC5L, CHSY3, CLEC17A, CLIP4, COL6A1, CTNNBL1, CTSS, DDR1, DDX18, DNAJC1, EIF4B, ELSPBP1, EPGN, FAM184B, FGD4, GLI2, GNAT2, H2AX, HARS1, HRCT1, HS1BP3, HSPG2, ID2, INTS10, KANK3, KANSL2, KRT222, LAPTM4A, MAN2A1, MAP3K15, MESD, MEST, MLXIPL, MON2, MRTFA, MT1G, ORC6, PAGE2, PEG10, PKD1L3, PLAAT3, POLDIP3, PSMA2, QDPR, RAPGEF4, RB1CC1, RBM26, RNF169, RPF2, RPS14, SACM1L, SEC23B, SETD1A, SFRP2, SIX2, SLC27A5, SLC46A3, SLC66A1, SNX14, SOD2, SPINK2, SPRED2, SRRT, ST3GAL3, ST3GAL4, STEAP1, SZRD1, TGFBR2, TGM3, THEM5, TMEM102, TRIB3, TSGA10, VCPKMT, YJU2B, ZNF248, ZNF518A, ZNF658, ZYG11B

Column: mmc2.xlsx-Table_S6-Unnamed_93
Genes (104): ABI3, AGPAT1, AGPS, ALS2CL, ASB9, ATP6AP2, B3GNT4, BAG3, CDC23, CFH, CNIH2, COG2, COL4A3, COL6A6, COMMD1, CTPS1, CUTC, CYP3A7, DHTKD1, DMPK, DNM1, DOCK1, DRD3, EDNRA, EFNA5, ELL2, FAM171B, FAN1, FLRT3, FYB1, GJC1, GPR137B, GPR65, GPRC5C, GRB10, GSK3A, GTF2A1, HMGN2, ICOSLG, IRAK1, IRGQ, KCNK4, KLF1, KLHDC2, LRFN5, LRRC27, MAF, MMP1, MRPS22, MRPS33, MYH13, MYLIP, NCBP1, NFKBIL1, NPL, NUDT17, NUDT18, NUP62, OGFOD3, PADI2, PDE9A, PDP1, PID1, PIK3CD, PIP4K2A, PKP4, PLD4, PLSCR4, POLD2, POLE3, POU2F1, PTMA, RPS29, SACM1L, SCN3B, SDR42E1, SERP1, SF3A2, SFTPD, SLC16A6, SLC7A4, SLFN5, SRPK2, STARD10, TANGO6, TBCC, TFE3, TIA1, TIMELESS, TLCD3A, TLR1, TLR6, TMIE, TRAF4, TRAPPC2L, TRRAP, TTLL6, UTS2B, ZFP57, ZNF133, ZNF253, ZNF334, ZNF629, ZNF695

Column: mmc2.xlsx-Table_S6-Unnamed_94
Genes (99): ALPK3, ANGPTL7, BOP1, BTBD2, CAMK2G, CAMKMT, CAPG, CASP10, CCDC158, CCL13, CDHR4, CDK5, CHAMP1, CLEC4G, COL6A1, COLEC10, CREB5, CRTAP, DCAF1, DDR2, DGAT1, DHFR, DOLK, DPH7, EDN1, EHBP1, EIF3H, FANCC, FOLR1, FUNDC1, GGACT, GKAP1, GLYCTK, GRIA4, H2AJ, HELZ2, HS6ST1, HSP90B1, IHO1, ILF2, IQCH, ITGB4, JARID2, KAZALD1, KMT5B, LGALS13, LGR6, LIMS2, LMF1, LRRC28, MARCKS, MGAT2, NHLRC3, NKIRAS2, NPVF, NT5M, ODAD4, OR52B2, OTUD7B, P2RX6, PAK6, PALM3, PCDHGA7, PDP1, PELI2, PEX16, PGLS, PLA2G15, PLLP, PMPCA, PNMA1, POLR2B, POMC, PPDPF, PSME3, RAB3A, RASGRF2, RING1, RNF151, RPL10, RUNDC3A, SCFD2, SCTR, SERPINB11, SH3RF3, SLC39A10, SRC, SWT1, TCEA3, TCTN1, TMEM123, TRIM72, UTF1, WDR24, WSCD2, ZDHHC23, ZNF117, ZNF385D, ZNF655

Column: mmc2.xlsx-Table_S6-Unnamed_95
Genes (101): ACTN3, ALDH4A1, AQP4, ASRGL1, BBS12, BCO1, C1R, C7, CCP110, CD244, CISD2, CPSF4, CSF3R, DCAF11, DCUN1D3, DFFB, DHX9, DMRTA2, DNAJC11, DNAJC18, EEA1, EIF1B, ENO2, EPB41L2, ERLIN1, FAM120B, FBXO25, FKBP11, GAN, GBA1, GDF15, GDF6, GNE, GPBP1L1, HEMK1, HGS, HLA-A, HPSE2, HSPA9, ITFG2, KCNA7, KDM4A, KLRB1, MCM3, MED15, MEOX1, METTL15, MIER3, MORC4, MRPL27, MRPL30, MS4A12, NDFIP2, NEK9, NOTCH1, NPR2, OFD1, OLIG3, OPN4, OR13A1, PCTP, PDE7B, PDE9A, PEX14, PGPEP1L, POLR2A, RAMAC, RBM18, RGL3, RGL4, RPS19BP1, RTN2, RYBP, SBF1, SELPLG, SLC10A5, SLC25A18, SLC25A25, SLC67A2, SLC7A2, SNIP1, SNRPF, SNX8, SPOCD1, SYNPO, TBC1D8, TEKTL1, THAP11, TIMM22, TLDC2, TMEM243, TNFSF14, TRAF6, TRIM26, TRIM41, TRIP10, USP25, VAMP3, VAPA, VPS37B, WWOX

Column: mmc2.xlsx-Table_S6-Unnamed_96
Genes (101): AASS, ABCD1, ACTL8, ADAM30, ADAMTS12, AKR7A3, ANKRD39, ANOS1, ARHGDIB, ATP1B2, AVEN, AZU1, BCAS4, CAND2, CCND2, CCT6B, CDCA7L, CEACAM4, CHADL, CMTM8, CNOT1, CSNK1G3, CSTF3, CYB561, CYBRD1, CYP4F11, CYRIA, DDT, DGKD, DNAJA3, ENDOG, EPB41L4A, FXYD7, GALNT1, GCGR, GCN1, IFT56, ILK, ITIH2, JAG1, JTB, KANK2, KBTBD6, KRTAP12-3, LAIR1, MAP2K6, MFSD11, MIER3, MOXD1, MPI, MRPL44, MRPS23, MYCBPAP, MYO3A, NCOA7, NEDD1, NFKB1, NOX3, NPEPPS, NPHP4, NT5DC2, NUBP2, OR56A4, OVGP1, PCDH12, PCSK6, PDCD11, PDGFRB, PEX11A, PIGX, PIWIL3, PMAIP1, PRDM5, PTPA, PXDN, RASGRF2, RCBTB2, RHD, RPS5, RPS6KL1, S1PR4, SDHB, SERINC4, SERPINA1, SH3BP2, SOS1, SPOP, SPTA1, SPTLC2, STAG3, SYNDIG1L, TARBP2, TC2N, TFF2, TMEM179B, TRAPPC3L, TUBGCP5, WBP11, ZIM3, ZNF395, ZNF432

Column: mmc2.xlsx-Table_S6-Unnamed_97
Genes (96): ABHD16A, ATG4B, ATP12A, BLM, CCL3, CENPM, CINP, CLCN1, CLK3, COPS5, CTC1, CTNS, DENND3, DGKE, DHRS7, DIP2C, DNAJA4, DUSP2, EID2B, FGFR3, FOXB2, GAB1, GALNT1, GAS6, GATD1, GCA, GGA2, GOLT1B, GPM6A, GPS1, GPX3, GSTM5, GSTO1, H2BC5, HDAC11, HLTF, HMGCS1, HTR3A, ID2, KDELR1, KDM5C, KRT1, KRT4, LCN6, LDHD, LYSMD1, MAGI3, MAP4K4, MAPK8IP2, MEIS3, MEOX1, MOK, MS4A6E, MTCH1, NBEAL2, NFATC1, NPIPA7, NQO1, OR51D1, PCDHA2, PFAS, PGR, PLIN1, POLR2J, PPIP5K2, PRAM1, REEP6, RHPN2, RPL23A, RSF1, SEC14L2, SERPINE3, SERTAD2, SETX, SFMBT1, SLC66A3, SLC9A5, SNRNP25, SNRPD3, SPATC1, SPEN, ST6GALNAC4, TARS1, TCF7L2, TEDDM1, TMEM186, TP53INP1, TREM1, TTYH2, TUBA1B, UBXN10, ZBBX, ZNF549, ZNF646, ZNF654, ZNF79

Column: mmc2.xlsx-Table_S6-Unnamed_98
Genes (95): ACTA2, ADRB3, ANKRD30B, AP4E1, ARIH2, ARMC6, ATP6V1D, BHMT, BTBD16, CACNA1S, CALCOCO1, CAND2, CAPZA2, CCDC43, CDR2L, CEP55, CHST2, CNTNAP2, COX5A, CRH, DBP, DENND10, DHX33, DRAXIN, DYRK1B, EBNA1BP2, EIF2B2, FAM3A, FAXC, FBXO22, FEM1B, FN3KRP, FOXA2, FOXO1, FYRD1, FZD5, GABRR3, GLRX2, HPCAL4, INSIG1, KCNIP2, KLRC1, LENG9, LIX1L, LRRC34, MAF, MAFF, MCOLN1, MDC1, MEMO1, MMGT1, MYL9, NAT10, NCOA6, NDFIP1, OPRD1, OPRL1, OR10C1, OR1F1, PARVG, PCDHB15, PGM1, PLPP1, POLD3, PPIP5K2, PRM1, PUSL1, RAD23A, RALGAPA2, RFLNB, RFTN1, RNF216, RPL8, SHANK1, SIPA1L2, SIRAL1, SLC19A1, SLC35B3, SOD3, SSTR4, SVEP1, SYBU, THEM5, TMED2, TMEM106A, TMEM160, TSC1, TSC2, UBL5, WDR20, WFS1, YJU2B, ZNF24, ZNF446, ZSCAN21

Column: mmc2.xlsx-Table_S6-Unnamed_99
Genes (94): ADCY3, AIG1, ANKH, ARHGAP42, BCL7A, CAND1, CDA, CDKL1, CDYL, CLDN10, CLTA, CNGB1, COMMD1, CRCP, CRELD2, DALRD3, DDB2, DEFB108B, DEFB124, DEFB136, DHRS1, DIP2C, DONSON, DPEP3, DTHD1, ELAPOR1, EMC8, EP400, ETF1, FOXB1, FSCN3, GCNT7, H2BC9, HIBCH, HLCS, IFI16, IL22RA2, IQCF6, IRF9, ITGAM, KCNH5, KCNMA1, KIF5C, KLHL21, KPNA3, LAMB2, LCMT1, LY6G6D, MBD5, NDFIP1, NEB, NHLRC3, NME8, OR4B1, OR8K1, PARK7, PDCD1, PDZD4, PHB2, PIP4K2A, PLA2G2D, PLXDC1, PORCN, PPARD, PPP1R10, PRADC1, PRB2, PRKACB, PTPN6, PTPRJ, RHPN1, RLIM, ROMO1, SCAF1, SCN2B, SCOC, SLFN12, SPATS1, SRR, TAMALIN, TMEM106C, TMEM185A, TMEM64, TREML2, TRIM42, TRMT1L, TUBE1, VPS37C, WDR31, ZBTB20, ZFPM1, ZNF431, ZNF470, ZNF530

Column: mmc2.xlsx-Table_S6-Unnamed_100
Genes (92): ABHD12, ABHD16B, AGPAT5, AMELX, ARL16, ARL8B, ASPSCR1, ATP9A, ATPAF1, BAZ2A, BCKDHA, BTBD2, C20orf204, CCNT1, CD34, CHMP1B, CLCN6, CRLF1, CTPS2, CTXN1, DAPK3, DLG5, DNMBP, ECHDC3, ENSA, EPS8L2, ERAP1, EXTL2, FAM53C, FGD3, GGTA1, GIMAP1, GLS2, GLYR1, GPR82, HAUS7, IFT140, IL1RAPL1, IL4I1, KASH5, KIF18B, KRT222, LRRN3, LYRM7, MAGEA8, METTL9, MGRN1, MRGPRD, MRPS28, MTHFSD, NKX2-5, NT5C3B, NT5M, PCSK2, PCYT1A, PLPP1, PLTP, POLE2, PPIH, PPP6R2, PRKACB, PRRG3, PSMC1, RAMAC, RDH13, REM2, RIOK2, RIPK1, RTTN, SAGE1, SAMSN1, SARAF, SEMA6A, SET, SGTB, SLC25A32, SLC30A5, SMAP2, SOX6, SUPV3L1, TAPBP, THRB, TNFRSF4, TPGS1, TRAPPC6A, TRMT61A, USP48, WDR1, YKT6, ZC3H7B, ZNF157, ZNF688

Column: mmc2.xlsx-Table_S6-Unnamed_101
Genes (96): ABCC1, ACAN, ACOT7, ACP4, ACY3, ADCY4, ADGRA2, AK8, ALX4, ANKLE1, ATG5, BEND5, BGLAP, CAMK2D, CAMLG, CCDC3, CDKN2D, CHRM5, CIB2, CILP, CROCC, CXCL8, DCAF11, DDR1, EEF1AKMT2, ERF, FAM117B, FAM13A, FKBP2, FXYD5, G3BP2, GAL3ST2, GAMT, GGT7, GMCL1, GPR32, HCCS, IFNL1, IL20RB, IMMP1L, JUN, KANK1, KAT6A, KCNB2, KCNE5, KIR2DL3, KRABD1, KXD1, LCN9, LGALS3, LTN1, LYRM4, MAGEB16, MCU, MED25, MILR1, MRPL4, NCF2, NCOA7, NOL6, NT5DC3, PARVB, PDS5B, PFKFB3, PLAAT1, PLAU, PLIN5, PLXDC1, PML, PPARA, PRDM4, QDPR, RAD17, RNPS1, RUNX1T1, SCML4, SEC61G, SEPHS1, SF3B4, SGTB, SKIC8, SLC19A2, SLC22A1, SLC44A2, SPAG1, SSR2, SULF2, TAF15, TARS2, TLE5, TLR6, TMEM25, TNNC1, TUBB, TXNDC11, VASH2

Column: mmc2.xlsx-Table_S6-Unnamed_102
Genes (93): ADAMDEC1, ADAMTS2, AKIRIN1, ALDOC, ASAP1, ATP1B2, ATP6V1E2, ATXN10, BANF1, BLTP2, CALR, CD5, CDC42SE1, CDK14, CDKN2A, CETP, CLCF1, CRAMP1, CTPS1, DIDO1, DNAJC11, DOT1L, DUSP23, EMG1, EPHA10, FCN2, FLII, G3BP2, GLS2, GPC2, GPR35, GPRASP1, GRID2IP, HMCES, HOXB13, HSBP1L1, HYCC1, ID4, IDS, IFT74, INTS6, IQCH, IRS1, ISG20L2, KCNJ10, KRT13, KYAT1, LANCL3, LAT2, LRP12, LRP3, LYRM1, MCHR1, MMP13, MTMR11, MYH11, NAPSA, NSUN6, OGG1, OSTM1, PCED1A, PDE3B, PFKFB4, PFN3, PIK3C2G, PPP2R2B, PTGS2, RAB7A, RABEP2, RBM15B, RMI1, RNF11, S100A1, SDCCAG8, SFMBT2, SIVA1, SNX4, SOS2, SPA17, SPCS1, SPINK8, SRGAP2, STC1, TCEAL4, TCF7L2, TMPPE, TRAF4, TUBA1A, UCP1, VKORC1, VPS8, WBP4, ZNF165

Column: mmc2.xlsx-Table_S6-Unnamed_103
Genes (91): ABHD14A, ACTL10, ADM5, ALPK3, ANKLE2, ANKRD6, BIRC6, CAP1, CCDC167, CCDC9, CITED2, CNOT10, CROT, CST7, DHX37, DLAT, DNAJA4, EDAR, EEF1D, EIF4H, EPHA8, FAM47B, FCGR2B, FETUB, FGF23, FLYWCH1, FXYD2, GALT, GEMIN7, GOLT1A, GRM8, GTF2E2, HACD2, HOMER2, HYOU1, INAFM1, IPO5, KDM1B, KLF13, KLF3, KLHDC4, KLRC3, KMT2B, LDB2, LRCH4, LRRIQ4, MCM9, MED6, MNDA, MYL5, MYO1G, NDRG2, NEDD4L, NEUROD1, NPC1L1, NREP, OSTM1, OXTR, P3H3, PCDH1, PIN1, PISD, PODXL, POLR3H, PTGES, PTN, PTPRC, RMDN1, SAFB, SELENOI, SLC15A4, SLC18A3, SLC20A2, SLC25A18, SLC39A5, SLC39A7, SMARCE1, SUSD5, TAAR8, TICAM1, TMEM25, TMEM60, TPD52, TPI1, UBE2R2, VPS36, ZFP36, ZHX1, ZNF44, ZNF440, ZPBP2

Column: mmc2.xlsx-Table_S6-Unnamed_104
Genes (89): ACOX3, ADCY5, ADH5, AP4E1, AP5B1, ARRB2, ARSF, ATP2A1, ATP8A2, BTG4, CD28, CDHR5, CNIH1, COL22A1, COL6A3, COX16, CUEDC2, DOCK4, ENDOG, EXO5, EXOG, FAM120AOS, FBXO7, FHOD1, FRMD4B, FXYD1, GLIS1, GNB4, GPC2, GRAP, H2BC17, H2BC21, HACD2, HPS4, HSF5, IGFBP3, IMMP2L, IQGAP3, ITGA4, KANK3, KCND3, KIAA1671, KIF2A, KLK15, LILRA6, LIMD2, LRIG2, LSG1, MACF1, MAP2K6, MBOAT4, MCAT, MCM3AP, MOB3B, MPC1, MT1F, MYL11, MYLIP, NAPB, NBPF1, NOTCH4, OR6N2, P3H1, PAX7, PCCA, PIP4K2C, PLVAP, PSMD7, RAD23A, REST, RPAP1, RTP2, SIGLEC15, SLC17A5, SLC25A42, SLC67A2, SPANXN4, SSNA1, STN1, TBC1D10A, TCTN2, TRIB3, TSGA13, TSPAN10, TXNRD3, UBR2, UQCR11, WSCD2, XIAP

Column: mmc2.xlsx-Table_S6-Unnamed_105
Genes (91): ANKRD46, ARHGEF37, ASPHD1, ATF6, ATIC, BBS9, BEST1, CAGE1, CBX2, CCDC30, CCDC39, CCL26, CDKL1, CDYL, CEP85L, CIDEB, CNIH1, CNNM3, CNOT1, COMMD3, CPXM1, CRTC2, DENND3, DLX5, DNAJB7, EHBP1, ELP1, FAM117A, FAN1, FOXP1, GDF11, GDI2, GLRA1, GOT2, GPR148, GRK4, ICAM3, ITIH1, IWS1, JADE3, KDM5B, KLRC4, LCA5L, LURAP1L, M1AP, MANF, MAOB, MIER2, MOSPD3, MRGPRX1, NAT8, NCKIPSD, NIPSNAP2, NKAIN1, NONO, OR11A1, OR13A1, P4HA1, P4HTM, PAK1, PCGF1, PIGV, PLXNA3, PTX3, RECQL, RPL14, RPL7L1, SCCPDH, SFR1, SHISAL1, SLC12A8, SNRPD3, SOX15, STAT6, STING1, THAP9, TMEM127, TMEM184B, TMEM239, TMEM33, TRAPPC6B, TUSC2, UBL4A, USP40, VMO1, WNT7A, WWC2, ZNF213, ZNF511, ZNF524, ZZEF1

Column: mmc2.xlsx-Table_S6-Unnamed_106
Genes (91): ACLY, ADGRE3, ADI1, AFMID, ARF1, ATP10A, ATP8A2, CCND3, CLNS1A, CNTFR, COA4, COL6A1, CRHR2, CTSH, CUL2, CYP26C1, DNAJC1, EGLN3, EID2B, ENSA, EVL, FAM177B, FAM3A, FANCD2OS, GLUD2, GNL2, H2AC4, HBEGF, HJV, IL26, IL6ST, ITFG2, KLC4, KMT2D, KRTAP9-9, MANEA, MAP2K5, MAT2A, MBP, MC5R, MEIS1, MSL2, MTERF2, MTRF1, MUTYH, MYBBP1A, MYO3A, MYO9B, NAP1L4, NFE2, NPPC, NSUN2, PCDHGA9, PCMTD1, PGBD1, PIGU, POU3F3, PPP3R1, PPRC1, PTGR2, RAB33A, RASGEF1A, RECQL, RIPOR2, RLBP1, SACK1B, SEZ6L, SFXN4, SLC19A1, SLC25A32, SLC51A, SLC52A2, SLC61A1, SPDYC, SPRYD4, SRSF3, STXBP5L, TENT4B, TIRAP, TMEM247, TPST1, TRAPPC2L, TRIM59, TRIM71, UBAC1, UBE3B, UHMK1, UPF1, WSB1, ZIK1, ZSCAN25

Column: mmc2.xlsx-Table_S6-Unnamed_107
Genes (92): ACKR2, ACTL9, ANKK1, ANKRD12, AP5M1, AQP8, ARRDC1, BAK1, BHMT, CARMIL1, CCDC191, CD101, CD44, CDKN2D, CEP85, COL24A1, CREB3L2, DBH, EFCAB11, EFNA5, ENTPD6, ETFB, FAHD2B, FAM217B, FKBPL, GHITM, GIT2, GJA3, GNG2, GRIN2D, HIPK2, HOXC9, HTR3A, HYAL4, IKZF2, IL18R1, KCNN1, KDELR2, KIFBP, LCE1F, LCMT1, LRRC4C, LRRC8C, MAGED2, MSTN, MTA2, MTRR, NDUFB1, NELFB, NFIB, NLRX1, NQO2, NR2E3, OR1N2, OSBPL6, OTUD6B, PARP12, PCDHGC5, PCID2, PDE9A, PF4V1, PINX1, POLR2F, PPM1H, PRPF18, RPL31, SENP3, SH3BP5L, SIGIRR, SIGLEC9, SLC43A2, SLCO6A1, SNX31, SOCS6, SPTLC2, SYNGR2, TAGLN2, TBC1D20, TENT4B, TPST2, TREML2, TRIP11, UBN1, VAMP5, WDFY1, WNT7A, WSB2, ZC3H18, ZCCHC17, ZNF563, ZNF618, ZRSR2

Column: mmc2.xlsx-Table_S6-Unnamed_108
Genes (89): ABHD8, ABTB3, AFAP1L2, AIG1, ALDH18A1, ASAP1, ASPSCR1, B9D2, CAB39, CCDC166, CCDC22, CCNY, CDK18, CHEK2, CHM, CIITA, CLDN23, CLPTM1L, COG7, COL21A1, COX8A, CSNK1D, DNAH1, DSC1, ERC2, EVPL, FAM181A, GNG2, GSPT1, H1-5, H2AC15, H2AZ2, HDLBP, HOXC12, INTS2, JPH1, KCNH2, KIF3C, KRT80, LRRC26, MAP1S, MLEC, MNT, MYEOV, MYOC, NICN1, NKPD1, NRDC, NUFIP2, OR10A4, OR4N4, PAK6, PDCD6, PDIK1L, PER1, PHKA1, PHYKPL, PLCD4, PLXND1, PMM2, RASGRF2, RAX2, RPP14, RPP38, RPRD2, SAC3D1, SBK1, SERTAD2, SETD1B, SFT2D2, SLC36A1, SMAP2, SPAG7, SPIN4, SPSB1, SYBU, TACC3, TAF1D, TCHP, TNNI2, TSHR, TTC7A, UCHL3, UQCRQ, UTF1, ZNF208, ZNF33B, ZNF418, ZNF480

Column: mmc2.xlsx-Table_S6-Unnamed_109
Genes (88): ACP1, ADRA2B, AKT1S1, ARHGAP22, ARIH2, ARL5A, ASS1, ATP10A, BBOX1, BRCA2, BRIX1, CCL22, CDC40, CDK19, CNDP2, CNR1, COL10A1, COL4A6, COQ3, DNAJC17, DPF2, EMCN, ENOSF1, EPHA5, EZH2, F12, FBLIM1, FHL2, FSD2, FXYD5, GMCL1, GPATCH8, GPR82, H2AC17, HNF4A, ILF3, KIAA0513, KLF3, KLRB1, LAIR2, LHX2, LIN52, MASTL, MED13, MEOX1, MPZ, NAGA, NEB, NGF, NPM3, NUFIP2, OGFOD1, PAIP1, PFKFB1, PHGDH, POPDC2, PPM1N, PPP2CA, PPP4R2, PYCARD, RBM33, RBM6, RPS27L, RPTOR, RRP9, SCP2D1, SERPINB8, SGCB, SIPA1L3, SIX6, SLC44A2, SLC44A5, SMIM7, SPATC1L, SSRP1, SUMF2, SUMO2, TFEB, TMEM229A, TPSD1, TUFT1, UBE2D1, XPOT, ZBTB39, ZCCHC18, ZMIZ1, ZNF154, ZNF800

Column: mmc2.xlsx-Table_S6-Unnamed_110
Genes (87): ACR, ADPGK, ADRA2A, ANXA7, ASCL4, ASIP, ATG16L1, B3GALT6, CA6, CAMTA2, CAND2, CASTOR1, CCR5, CRCP, CUL9, DHX15, DRAP1, ECM2, EDN2, EIF1, ELF1, ELOF1, EXT2, FAM193A, FBXO30, FERD3L, FES, FGFBP3, FOXF2, FOXJ2, FREM2, GFRA2, GSDMB, HLA-DRB5, HOMER3, ISCA2, ITIH4, KAT6A, KPNA1, LDLRAD2, LPAR4, LRRC57, LY6G5B, MCM2, MT1M, MYL2, NDUFAB1, NSUN5, NUDT14, NXF1, OR4A5, PCED1A, PDGFRB, PIGC, PLVAP, PPP1CC, PPP4R2, PQBP1, PRND, RELT, RHOXF1, RNLS, SAT1, SEMA6D, SIGLEC5, SLC17A1, SLC35A1, SMIM15, SNRPB2, SP1, SPATA24, SSH3, STOML1, SYNE3, THRB, TIMM22, TMCO4, TMEM209, TMPRSS7, TNFSF11, TRAPPC4, TSPAN4, TTC3, TUBA1A, USP1, YPEL4, ZNF563

Column: mmc2.xlsx-Table_S6-Unnamed_111
Genes (89): ABTB3, ADAM20, AK8, AMPD3, ANKRD39, ANP32A, APAF1, ARHGEF25, ARHGEF37, ART4, ASB18, BAIAP3, BOLA3, CDC42EP1, CHST1, CIBAR1, COG6, COX19, CSTF2, CYCS, DAPK1, DEPDC7, DIP2C, DNAJC7, DNASE1, DOC2B, DPP3, DUSP2, EMILIN3, FAM3C, FOSL1, FZD9, GABBR2, GALT, GDPD5, GLI4, GPAT2, GTF2A1, HDHD3, HINT2, HTR1B, IFT38, IKBKE, KCNJ2, KIF11, KLHL14, KRTCAP3, LIPN, LRSAM1, MROH5, PDLIM1, PHF23, PHLDA2, PISD, PLEKHF2, PLXNA2, POPDC1, PPP1CC, PPP4R3A, PZP, RAB11A, RFX4, RMI1, RNF181, SART1, SEMA4D, SFPQ, SHISA4, SLC25A22, SLC6A17, SOS2, SSC5D, SUB1, SZRD1, TBC1D30, TBX10, TMEM260, TMEM80, TPT1, TRIM8, UBFD1, UCK1, WDR45, WDTC1, XPO5, XYLB, ZDHHC18, ZNF92, ZNHIT3

Column: mmc2.xlsx-Table_S6-Unnamed_112
Genes (87): ANO10, APMAP, ARMC3, B3GLCT, BCL2L2, BRD1, C1QTNF12, C1QTNF8, CEACAM3, CHMP7, CITED2, CNOT10, COL4A4, CPT2, CYBA, CYCS, DNAAF3, EIF1AX, EME1, ENOSF1, FAM131B, FARS2, FBXO41, FER1L6, FSD1, GLYR1, GON4L, GPR26, HCRT, ID4, ITPA, KAZN, KCNJ14, KCNK12, KLRC1, KRTAP4-9, LGALS13, LRRC47, LTB4R2, LYSMD3, MAB21L3, MAPK14, MARK3, MEF2C, MGST3, MTUS1, MYOCD, NAP1L4, NFKBIZ, NMT1, NOLC1, NSUN7, OR2H2, OR6Y1, PAQR9, PDZRN3, PHF24, PLPP1, PROCA1, PSEN2, PSMD5, QKI, REV3L, RPS26, RPS29, RPS6KB2, SCARF2, SFRP5, SIRT4, SLC24A5, SPRY2, SRP14, SYK, TANC2, TBC1D14, TCF12, TK2, TMEM74, TNK2, TRAPPC13, TRAT1, UBR2, UQCRFS1, XKR4, ZC3H10, ZC3H7A, ZDHHC1

Column: mmc2.xlsx-Table_S6-Unnamed_113
Genes (80): ACKR2, ARF5, BTBD9, CA6, CAMK1, CMIP, CPNE3, CTTNBP2NL, D2HGDH, DAB2, DCHS2, DNAH6, DST, EHD4, ERCC6, EXOC4, FAM81B, FGF22, FHIP2A, FOXO3, HLA-F, HTN3, INTS9, KDM4B, KIF17, KLHL28, KRTAP5-11, LMTK1, LRRC28, LYSMD3, MAGEB2, MAGEC2, MAPK8IP3, MKS1, MMP19, MOB1B, MPC1, MRM3, MTA3, NCKIPSD, NR1D1, PAQR3, PARP9, PDZD4, PLXDC1, POLR2A, PRPSAP1, PRR23B, PTGES3, PTH1R, PTPN7, PXMP2, RAP2A, RNF166, SEMA4F, SERTM1, SH2D7, SOCS4, SPSB2, SSTR1, STAT3, SURF4, TCL1B, TIMM21, TMED9, TMEM115, TMEM158, TMEM184B, TMEM270, TMEM50A, TMPRSS2, TSEN15, TTC13, UFM1, USP3, ZDHHC2, ZDHHC24, ZNF106, ZNF251, ZNF594

Column: mmc2.xlsx-Table_S6-Unnamed_114
Genes (84): AGAP3, ALDH1B1, ALYREF, ANKS6, ARHGEF3, ARMC1, BAMBI, BCS1L, BSX, CACTIN, CATSPERD, CCDC28B, CCT8, CDC42EP4, CES3, CFD, CHAF1B, COMMD10, COPZ2, CREB3L4, DAD1, DEFB110, DHRS13, EMP1, ESPN, GABRA4, GDI2, GDPD3, GFM1, GIMAP7, GLMN, GLS2, GNB3, GTF3C3, IFNAR1, INO80, ISG20L2, KCNH2, KIF23, KLHL17, KLHL28, KRT72, LETM1, LRRC8D, LRRK2, LYPLA2, LYVE1, MAPDA, MARK4, NAV1, NDUFAF2, NEK9, NEURL4, NFATC3, NRSN1, NUDT16, NUP62CL, OR51A7, OR6N2, PDK3, PKD2L2, PPRC1, PRSS50, PTCD3, RFC2, RNF144B, RTL3, SGSH, SLAMF1, SLC16A10, SLC44A1, SNAP23, SNX30, SREK1IP1, STK32C, SYVN1, TMEM240, TMEM51, TOMM5, UHMK1, USP12, WFIKKN1, YWHAG, ZNF445

Column: mmc2.xlsx-Table_S6-Unnamed_115
Genes (83): ADAMTS1, AHNAK, ANXA1, BRD10, CATSPER1, CBL, CD9, CDK5RAP1, CDK8, CEBPE, CNTROB, CSRP1, CUL4A, DCAF5, DDO, DDX5, DEFB115, FGF8, FHL2, FIZ1, FOXRED1, GALNT3, GPER1, GSKIP, HINT3, IFT38, IKZF4, IQSEC1, ITK, IZUMO1R, KLK13, LEP, LRRK2, M1AP, MAF1, MAPK10, MCOLN3, MRPL16, NEDD4, NFAT5, NHP2, NSUN2, OMG, OR6B1, OR6K2, OTUD7A, PARP6, PC, PCGF3, PHF2, PITRM1, PLA2G2A, POLR1C, PROKR2, PSMB3, PSMD12, RAB27B, RACGAP1, RARG, RASSF1, RGS6, SAFB, SARDH, SARNP, SCNN1B, SIGIRR, SIGLEC9, SIRT7, SLC12A6, SOD1, SPDYE6, SPOCK2, SUFU, THUMPD3, TMEM25, TMUB2, TUBGCP5, UNC45A, UPK1A, VPS50, YIPF5, ZMYND15, ZNF883

Column: mmc2.xlsx-Table_S6-Unnamed_116
Genes (83): APOBEC3D, ARHGDIA, ARPC1A, ASCL2, ATXN7L2, BLTP3B, CCDC12, CCND2, CCR6, CEACAM1, CLEC11A, COL8A2, CRAT, CTRB2, DIPK1B, DLG5, DNAH1, DNM1, DPT, DSPP, DYDC2, EXOC5, GIPR, GLOD4, GPA33, GPC2, GSKIP, H3C7, HK1, IL1R2, INTS12, KDELR2, KDM5C, LIG4, LRRC40, LRRFIP2, MAN2A1, MCRS1, MDFI, MED30, MIB1, MICAL3, MSRB2, MTMR2, MYH14, NAPRT, NKAPL, NSFL1C, OR6T1, OR8S1, OR9G4, OSGEP, PER1, PGBD1, PIWIL4, PRRC2B, PSMD7, RASA1, RBM8A, REG3A, RETSAT, RIMS2, RPL32, SEMG1, SFRP5, SLC39A9, SNAPIN, SPEF2, STIP1, STRN, TMBIM6, TMEM43, TMLHE, TNC, TNF, TOR3A, TRMT112, UGT1A8, UQCC2, YPEL4, ZNF322, ZNF469, ZSCAN32

Column: mmc2.xlsx-Table_S6-Unnamed_117
Genes (84): ANKRD35, AP5M1, ASB8, ATF4, ATP6V1G1, C4BPB, CAPN10, CD1E, CEP41, CHRM3, CLK4, CXCR4, DEFB121, DGCR8, DHX33, DISP3, DNAH12, DNAH6, DYNLL2, EFCAB14, FEM1A, FFAR4, FMO4, FOXL1, FOXP1, GALNT18, GNLY, GPR150, GSPT2, H2AZ2, HHIPL2, HMGN4, IFNA14, IL1B, IRF8, KHSRP, KIR2DL3, KLHL33, KRTAP19-5, LARP1, LCE1B, LIN37, LRRC40, MARF1, MOB3A, MRPL48, MRPL49, MZF1, NMRK1, NOL10, NOXO1, NTMT1, NUDT18, NXT2, OPN1SW, OR4D2, PEAK1, PLEKHG3, PPP6R1, PSMC6, RABEPK, RBMS1, REEP3, RFX2, RPL35, RRP9, RSF1, SGCB, SLC16A7, SLC25A1, SLC60A2, TAS2R43, TIPARP, TMEM63B, TMEM94, TMEM95, TMOD4, TRABD, UTP23, YTHDF3, ZNF184, ZNF385D, ZNF57, ZPR1

Column: mmc2.xlsx-Table_S6-Unnamed_118
Genes (81): ACTN3, ADAM19, AHI1, ANKMY1, ARCN1, ARSA, ASB4, ATP8A2, BBC3, BCORL1, CALCOCO1, CCNI, CCNP, CD74, CHRNA4, CNTLN, CPEB2, CSN1S1, DCAF17, DGCR2, DPEP2, DUSP6, EVL, FAM124B, FAM193B, FAM234B, FARP2, FBXW9, GFPT2, GMEB1, GP5, HSPA12A, IFT172, KLK1, KRT72, LRIT1, LRRFIP1, LSM2, LUZP1, MED13, MYOC, N4BP1, NLRP5, PA2G4, PCBP4, PCMT1, PCSK4, PDE6G, PEX26, PHLPP2, PNN, PPME1, PPP2R2B, PSMB1, REEP3, RPS4Y2, RSBN1, RUNDC3B, SHISA4, SIK2, SMAD3, SMAD5, SNRPG, SP1, SPATA17, SPECC1L, SRM, THBD, TMCO5A, TMEM230, TNNT1, TP53BP1, TRAIP, TSSK2, USP11, VAX1, WDR82, WNT10A, XKR6, YARS1, ZP4

Column: mmc2.xlsx-Table_S6-Unnamed_119
Genes (79): ALG1, AMELY, ANKIB1, APPL1, ATG2A, BHLHE41, BICRAL, CCDC69, CCDC77, CDC27, CDK12, CEP126, CIMAP1A, COX6A2, CPEB2, CRYBA4, CSTA, CUL9, DDOST, DHX36, DUSP8, DYRK4, ECE2, ELK4, ETF1, F2RL3, FAM217B, FBLN7, FERMT3, FSD2, GJB6, GOLGA2, INPP5B, KLRC3, KRT7, MASP2, MBD3L5, MBD5, MEAK7, MINAR1, MRPL13, MYPOP, NAA10, NFIL3, PAQR9, PIGW, PLEKHG4, PNPLA1, POLG2, PSMB4, RABL6, RDH16, RIPK2, RPS14, SARDH, SCN7A, SERTAD3, SIDT2, SIGLEC7, SNRNP40, SPPL2B, SYNPO2L, SYNRG, TAF6, TBC1D30, TEKT1, TMPRSS12, TMX1, TOMM6, TRAPPC3L, TUT1, UTY, WNT7A, YPEL2, ZBTB33, ZBTB41, ZFAND6, ZNF234, ZSCAN9

Column: mmc2.xlsx-Table_S6-Unnamed_120
Genes (80): AOAH, ASB13, ASNSD1, ATG16L1, ATXN3, AWAT2, BARX1, BCAS3, BLZF1, BORCS8, CCNT1, CMTR1, COLQ, CUL5, DAGLB, DBX1, DOK3, DSC1, EDN1, EHMT1, ERICH6, EXOSC5, FAM169A, FAXDC2, FLVCR1, FZD4, GMDS, GPA33, GSTM5, H1-8, H2BC15, HES4, HINT2, HIVEP3, HTRA1, IDH1, INPP5E, ISM2, KAZN, KIF27, LPIN2, LSM14A, LSR, LY6G5B, MC2R, MFN1, MLEC, MORF4L1, MRPL42, MTA1, OR7A10, PABPN1L, PACSIN1, PCIF1, PDE4DIP, PHF20, PIGP, PLB1, PUM1, RAB32, RGS18, SEMA4C, SF3B3, SOX14, SUPT16H, SUPT20H, SYT10, SYT15, TESK1, TIMM10B, TMEM82, TOR4A, USP9X, VPS13D, VSIG2, ZBTB41, ZC3H7B, ZNF562, ZNF706, ZNF766

Column: mmc2.xlsx-Table_S6-Unnamed_121
Genes (79): ABCC1, ADD1, AGTRAP, AHDC1, ARHGAP20, ATP10A, C4BPB, CBR1, CCT2, CDK20, CEBPD, CHI3L2, COA8, CTLA4, DCAF8L1, DEFB131A, DNAAF4, DYNLRB2, EIF1AY, EIF2AK2, ENDOD1, FAM91A1, FOXC2, FOXD3, FXR1, GGNBP2, GLB1L2, GNE, GPR157, GRK6, HCCS, HCRT, HDAC9, HNRNPCL2, HUNK, HYAL1, IGFBP3, INS-IGF2, ISCA1, ITGBL1, KCNF1, L3MBTL2, LRRC58, MAP4K3, MCM5, MED29, MRTO4, MYL9, NDUFS2, NF2, NPAT, NSF, OR51B6, PBX3, PPP1R2, RAB11A, RGS18, RGS3, RNF166, RPS6KA4, RTKN, SLC37A1, SNAPC2, SPATA25, STK36, SYTL1, TCEANC2, TGFBR2, TIMM23, TMEM121B, TMEM158, TMEM40, TMSB15B, TRIAP1, TTLL8, USP4, ZDHHC18, ZNF486, ZNF667

Column: mmc2.xlsx-Table_S6-Unnamed_122
Genes (80): ABCE1, ACADL, ACOT4, ADPRH, ADRM1, ALKBH7, AQR, ARF3, ATOH7, CALR, CAMTA2, CASC3, CHTF18, CLEC12B, CLSTN1, CNBD1, CRACD, CTDP1, DNA2, DPH2, EFNA2, EIF3J, ENO1, ESPN, FBXO9, FYTTD1, GABRB1, GARRE1, GCFC2, GKN1, HAVCR1, INCA1, IRX4, KLF8, KLHL6, KLRC4, KRTAP19-7, LRRC47, LYPD1, MAEA, MAGOH, MAPK8IP3, MPPE1, MROH1, MRPS17, MYEF2, MYO19, NPAT, NTN3, NUDT9, OR52E6, PARP4, PAX4, PDE11A, PKLR, PKN1, PLEKHH2, POLM, PPP6C, PRDX6, PTPN13, RAB5C, RIPOR3, RNF144B, SLC39A13, STX7, TADA2A, TBC1D14, TCF19, TENM1, TMPO, TXLNA, UMPS, WNT4, XPO1, ZKSCAN8, ZNF275, ZNF438, ZNF563, ZNF787

Column: mmc2.xlsx-Table_S6-Unnamed_123
Genes (80): ABTB3, AKIP1, ATP1A3, ATRIP, BCL7C, BOD1L1, BTN3A1, CABIN1, CETN1, CRAMP1, CSH2, CSTB, CTDSPL2, DOCK2, DRC11, DZIP3, EAPP, ECHDC2, FADS3, FBXL18, FOXD4, FOXQ1, GGA1, GLB1L, GNRH1, GRHL1, GTF2A1, HAUS5, HEG1, HYOU1, IGFL4, KIF1A, KRT74, LMNB2, LSM10, LZTFL1, MED12, MGLL, MOCS1, MRPL33, MRPS7, NCBP1, NEURL4, NFATC2IP, NPAS2, OARD1, OR52W1, PDCD10, PDE6C, PKD1, POM121L12, PPIAL4A, PRELID3B, PSMA4, PTAFR, PTBP1, PTMS, RAB20, RAP1A, RASGEF1A, RGS6, S100A3, SAMD9L, SENP2, SLC2A4, SLC35D4, SPCS2, ST6GAL2, SYAP1, TEPSIN, TMEM190, TNP1, TRIB2, TXNDC9, UBA6, UBE2L3, XPO1, ZBTB35, ZNF12, ZNF883
